Paper: PMC7334219
Source: Rummagene, which extracts columns of genes from supplementary tables. Genes are given as human symbols even where the study used another organism, and not in the table's order.

Column: 41467_2020_17151_MOESM6_ESM.xlsx-Supplemantary_Table_3_p-UPF1_f-Unnamed_1
Caption: We identified 186**3**  Supplementary Data 3
Genes (1366): ZWINT, BFAR, ASB1, ADGRG1, ALG12, PSD, SEC31B, MED29, TRIM7, TRIM56, DNAJB12, PAF1, TNFRSF21, NOL3, LMNTD2, COASY, E2F2, UAP1L1, TCEAL4, AIFM2, MTMR4, TGFB3, RNF125, ZNF696, FBXO9, GUCY2D, TSR2, CDCA8, ZNF45, ANKRD62, UBXN10, H1-5, POFUT2, FRG2, DPPA4, TRIB3, MYORG, ZNF473, RBM8A, SPSB2, SMG9, HLA-E, C20orf96, TMEM167B, SPIN3, SMYD5, ZDHHC7, ARHGEF40, PDRG1, FASTK, FCHSD1, NCBP2, C3orf52, ULK3, LDAF1, CORO6, GBP6, KLHL17, MATN1, EGFL7, SLC37A1, SELENOO, PDXK, PRMT2, VPS37D, VCX3B, H2BC12, SMPD2, PPP1R3E, CDK5RAP3, DMAC2, TIMM13, CD14, MRPL57, FHIP1B, HMGCL, KLK2, IQSEC3, MRPL40, H4C11, SLFN5, NFYA, WDR55, ITPKC, RGL2, S100A11, MID1IP1, H4C16, PEA15, PLEKHJ1, CYTH3, H2BC5, THBS3, EEF2KMT, ADM2, CDK9, DRAP1, THAP8, CDCA3, CPLANE2, ZNF862, TRAPPC2L, DHX58, CYP2R1, FUZ, PSMC3IP, CCR5, GALNT6, RAD9A, ATP9A, CYB561D2, EOLA1, DZANK1, TRIM46, FGR, CNPY4, MRNIP, ZSWIM8, GOLGA6L10, MED9, MMEL1, HIRIP3, PROB1, ABHD11, DENND6B, DNASE1L1, ARPC4, H3C3, PPP1R3D, PYGO2, UCN, TXLNA, DDX41, C1orf74, POLE3, MRPS11, SMG7, PRSS27, PLCB3, POU2F3, MTCH1, SRSF1, DNAJB2, ZNF324, SAR1A, ZNF513, GADD45A, CNPPD1, DDIT3, ENTR1, FBXL16, CARNS1, MRFAP1L1, GPATCH3, SYT7, METTL1, FNTA, PLCH2, NME6, FAM229B, GDI1, ZNF526, ZNF155, ZMIZ2, HNRNPA1L2, PLEKHG3, MIEF2, NCAPH2, TMEM63C, IFT46, LRRC17, EIF2B2, NAT14, PLPBP, TNS4, IL22RA1, MRPS16, RUFY4, AAR2, C16orf86, GATAD1, NUAK2, GUCD1, TMEM18, CDK16, TBC1D2B, THYN1, C19orf44, BAIAP3, GAS2L1, BRD2, MAP3K10, PLTP, ZDHHC24, EARS2, MRM2, DELE1, ADAT1, ARHGEF25, VPS39, WNT3, FAM3A, RPS19BP1, RNF181, LPIN3, TREX2, LRRC46, SENP3, UTP3, PTGS1, CSF1, ZDHHC4, ZNF550, SPAG8, PJVK, ADAMTS13, RHOBTB2, CCR1, SMG5, STK16, ZBP1, RPUSD4, POLDIP3, NCBP2AS2, NOC4L, USP21, MCAT, ENKD1, MTHFR, KCTD21, ESS2, CHTOP, PAGE5, TMEM140, YIPF5, MAP6D1, GGA3, ORC6, SLC29A2, CHRNB1, PODXL, H2BC18, RHOV, SMYD4, UNC119B, PIK3IP1, CDKN2C, AIRIM, NT5M, ZNF319, UPF1, PTCD1, DNASE1, SLC66A1, RSRP1, LPIN1, NKX2-3, AGAP2, LTBP4, ENPP7, PEF1, GADD45GIP1, GPC2, GOLGA6L9, DOC2A, TTYH2, SLC8B1, LDB1, CIDEB, NUDT16, NT5C, BNIP1, ARC, PRSS50, ZFPL1, MAGEA2B, CLDN15, WFS1, CAPN12, FADD, PHF1, VAMP3, KRT3, TNFRSF8, MICAL2, NATD1, RAD23A, TSC22D3, POLR2I, CLIP3, MSRB1, TCTA, MINDY1, DHX38, SLCO2A1, HINFP, SLC35C1, MED11, FAM3B, H4C9, FBXO44, HLA-DOA, CCDC174, GPA33, ARHGEF16, RIT1, PGGHG, KHNYN, C20orf202, NECAP2, TMEM101, GPAM, NUDT17, FAAP24, GPT2, CIRBP, OXLD1, H2AC20, SLC2A11, CCDC163, EMC9, STOML1, CYB5R2, USE1, BCL2L14, PCTP, H4C5, DAXX, PUSL1, AMHR2, MUC5B, LETMD1, ING5, DOLPP1, RHPN1, KCTD7, MBD3, FBXO41, CCDC159, MLST8, PNMT, SAPCD2, RAB8A, RASGEF1A, ARMCX3, GRPEL1, GAS7, RASSF4, ARRDC2, KLF6, TRIM35, FAM186B, CREBZF, STX4, SLC6A1, NDUFB10, ERVH48-1, MAU2, BMP8B, TDRKH, MVD, ANKRD65, KLF10, STX10, ARHGEF39, CENPT, ZNF446, H2AC12, DDX11, ZNF263, RSL1D1, CFLAR, NFKBIB, MANEAL, RAB29, MRPL54, FBXW5, SVOP, KAZALD1, EPS8L1, TRMT1, ZC3H11B, BCL7B, NBPF8, TATDN2, PSMB10, C8orf58, COA7, DHX33, NEURL2, ISG20L2, CACTIN, UCP2, PARP2, ARMCX6, TOLLIP, ZNF784, IL6R, CES2, SPOUT1, DUSP12, OSGIN1, MRPL55, FRMD8, THEM6, FANCG, VNN2, HDDC3, RGS16, NKIRAS2, CHMP6, PPP1R15A, NDUFB4, GTPBP2, ADCY6, SLC39A13, PRR14, ORMDL3, RRN3, CHMP4C, ADAMTS10, NAT9, CSTB, TNFAIP3, MAPK11, SFRP4, GLI4, C6orf47, DHRS13, SLC17A7, TFE3, MOAP1, PARP3, TIMCC, POP4, UBN1, NUTM2D, C3orf62, SLC12A4, HDAC11, HYAL3, H1-3, CISH, RHBDD3, ZFAND2A, SLAMF1, HES6, CYTH2, CINP, OPRL1, RRP7A, FTSJ3, BAK1, NADSYN1, SLC7A6OS, KRT14, SLC25A38, DCAF15, CACNA1S, RBM4B, BRF2, CDK2AP2, NBPF1, MRPS10, CXXC1, ILF3, PAQR7, RELL2, ZNF740, H3C15, ODAD1, RGS2, H4C1, BRICD5, CAMK2G, TGM2, TXNIP, TSTD2, MRTO4, GATD1, LAMC3, DHPS, TUFT1, ZNF616, BTN3A2, PCED1A, CNTNAP1, SLX4, TRIM22, PYCR1, H2AX, CDC42SE1, OARD1, ELMOD3, OSBP, SHB, INPP5K, FUT7, USP20, PGAP6, PER3, GAMT, PHYH, FUT1, RINL, C11orf21, MESP1, BTN3A1, POFUT1, H2BC13, STON2, TEAD2, ZNF202, RAPGEF3, EDC4, AMDHD2, NCDN, DCAF11, LIAS, VIPR2, RBM7, WDR24, MAP3K6, PEX11A, EOLA2, TFR2, LIMK2, TTLL6, H2BC12L, TESK1, PIP4K2B, BRD8, GPR132, H4C3, PPP1R3B, TBC1D2, KDM8, SPTY2D1, KCNA3, YDJC, RUNDC1, BRMS1, H3C7, TBC1D17, GDE1, MPDZ, TAB1, RAB35, TOMM40L, CYP19A1, H4C4, MUTYH, FBF1, CYREN, SERPINE1, ATP5IF1, ST3GAL1, SGTA, RNF168, TIMM22, H2BC14, NBPF3, FAM161B, H1-10, CXorf38, XRCC3, NDUFA6, HOXB13, YJU2B, QPRT, FYRD1, TMEM222, PCP2, RAB42, H3C11, NOL6, FOXA3, MCAM, TMCO6, SGSH, P2RY8, UQCRHL, TXNL4B, FAM219B, MTG2, IBA57, H2AC21, ADM5, CAMTA2, AIMP1, RNF40, RASSF1, PPIF, PCGF1, SIRAL2, DLX1, CFAP298, PSMG3, KLLN, ZNF2, DUSP3, ZNF75A, DMAP1, FBXO4, P2RY11, SEC22C, PPFIA4, ERBB2, IL16, THBS1, DNAI2, H2AC6, RSAD1, GATD3, GOLGA8S, TAF1L, DXO, OXA1L, TEX19, SEMA3B, LAPTM5, PSMB8, ACTMAP, C6orf62, ZNF436, IMP4, INKA2, ST6GALNAC6, WIZ, SAP30BP, FBXL12, IER2, GPR55, RPS27, POLL, PAOX, MORN4, ZNF689, FAM217B, JMJD4, GBP1, UNC5C, GFRA2, IFNLR1, FAM168B, MR1, TMEM187, RETREG3, PFKFB4, LAMP3, TRIM39, TBL2, CIROZ, AP5S1, PNKP, SRSF2, MAPK7, ABHD4, PAN2, NBPF6, IRF1, WDR73, RUBCN, RFNG, PDE9A, GPR20, PAXX, MTG1, DUSP28, CCDC74A, LAX1, KRT4, WDR45B, DNALI1, HSH2D, CEBPA, NPRL2, GORASP1, CYB5D1, SLC1A4, GPN2, PITPNM1, MAN2A2, YIPF2, PIK3R1, PIK3R3, TSR1, BSPRY, FNTB, MBOAT7, LYSMD1, TMEM79, REEP4, ZNF707, TMEM185A, SLC25A11, PRXL2B, ADO, HOXC4, PLCXD2, NRBP2, ACBD4, CRKL, ELMO2, RNASEL, ERVK3-1, TRIM68, TRMU, SYNGR3, CRY2, ZNF517, GCC1, LENG1, ZKSCAN4, CNDP2, S100P, POU4F3, CIMAP3, SNRNP25, PLA2G15, TREML2, CAMKK1, CDR2L, LRRC45, TCEANC2, KIAA0040, TMEM192, ZNF655, RNASEH1, C1orf216, DEPP1, FBXL6, COX19, DDX49, DES, ATG12, H2BC9, SLC46A1, RIC8A, THG1L, NOP56, FBXO6, AP3S2, H2BC11, JRK, MRPL49, YPEL4, TOR2A, MRPS34, HGFAC, GOLGA6L7, LYL1, SNX11, LCAT, TOR1B, PFKFB2, CCNL2, SLC67A2, ENTPD2, SLC38A7, BRAP, UBL4A, LHB, TMEM268, MEAK7, SKOR1, TRIM11, TIGD5, MUS81, ENO2, SYNGAP1, H2BC17, ASCL1, USF1, LY6G5C, FBXO10, ARHGAP33, ARL11, ZNF182, H2AC13, C19orf25, EMP1, NUBP2, ZNF76, NIP7, PAX8, HEATR6, ADAMTS4, ZNF776, KCNT1, IVD, BCDIN3D, RPL3L, CIMIP7, EFNB2, SURF6, ING4, VMA22, BIVM, ALKBH4, NUTM2A, BRPF3, HGH1, HNRNPU, ZSCAN30, SPACA9, CLUH, PKN3, PARP10, GPR61, H2BC1, PLXNA2, CYP27B1, NDOR1, SLC24A3, TTC31, GID4, PRRT1, ELFN1, BGN, DDX51, FBP1, ENGASE, CASKIN2, KCNK9, PET117, F11R, ARHGEF37, KRT80, SULT1A2, AAGAB, CD300E, CELSR1, NEK8, LCN15, KAT5, PDE4C, OAS1, TADA2B, ZNF317, CDCA5, UFM1, MKS1, C1orf226, VXN, RAB37, ZNRD2, RTEL1, FAM90A26, GSTM3, RSPH4A, LGALS9B, RECQL4, EFHD2, RAB34, OCEL1, CCR2, R3HCC1, NAGS, H4C13, EPHB4, AP3M2, LIPH, LBX2, TRMT61A, FAM163A, PPM1F, ZNF853, BTN2A1, ARRDC3, SNRNP27, MTA2, C8orf33, ALS2CL, PGP, SHISA4, BORCS6, H2AC14, ADPRS, ID3, ZNF35, ZFAND2B, DDO, IFFO1, KCTD11, NMT1, ZFP36, IRAK1, CTNS, MORN1, SLAMF7, GMPR2, PROM2, CD2BP2, ARFGAP2, SHOX2, CDKN2AIP, C12orf43, NBPF9, NAXD, CARHSP1, HARBI1, IK, ACTR1B, GPRC5B, ZFYVE19, MBD1, SLC25A45, HPCAL4, CCDC93, PRSS16, ZSCAN12, SLC12A7, PSME2, MATCAP1, SHC2, NEURL4, ZSCAN2, BMP8A, KCTD2, P3H4, HDAC3, SPEG, ROGDI, HMGB2, TUBG2, ZSCAN29, ATF4, HARS2, FAM32A, CCDC86, ELOVL1, GMIP, DPH2, FBXL8, PNPO, CDC23, NUDT16L1, CCDC137, RXRB, SMCR8, HOXA11, PRR3, SLC6A20, GSTK1, H4C8, CYB5R1, LEMD2, MVK, MRPS18B, TSPAN33, RHOB, NIT1, KCNH4, COQ10A, DNAJC18, NSMF, PEX5, ITPRIP, YPEL2, MED22, NBPF4, SRPRB, NFKBIE, NDRG4, DCTN5, CACNB3, PDE10A, DLX2, STAT2, SPATA20, WDR5, C21orf58, FHIP2B, MRPL27, PSMD7, FOXH1, BAG1, AK1, UMPS, MSC, NOTUM, MBLAC1, TNFSF14, IRGM, TMUB2, H2AC8, ZNF474, CASP2, OGFOD2, RNF122, FKBP2, LIPT2, H3C12, SAT2, PARP6, ODAD3, NUDT18, LRRC14, TMEM86A, UCK1, RASSF7, CDPF1, NFATC4, TMEM184A, EFNA3, SKIC2, ZNF3, TMCC3, NLRP1, URM1, FRS3, ARL16, ACTR1A, HSPE1, ETV7, PLK4, SRRM2, ERCC2, DDRGK1, CA11, HACD3, ZGPAT, RNASEH2C, CIAO3, SLC25A30, ZNF763, EZH1, TMEM9, DEDD2, CES4A, EIF1AD, CCL5, SFT2D3, TMEM250, SSX5, RITA1, CHCHD1, RRP8, ZNF185, MKKS, BEST4, COLGALT1, C3orf18, SYT8, GPRC5D, ELP5, DBI, CCNO, DMPK, VWA1, PYCR3, SLC29A4, TBX6, RIPK4, TOR3A, SHFL, SNX33, ZNF74, SPAG4, CRB3, MYO7A, KANSL3, WDCP, BCLAF1P2, MED20, CCNL1, PITHD1, H3C2, GINS3, SCAMP4, MYCBPAP, WDR82, ALG9, CIAO1, KCTD5, DOK4, IFIT3, SH3BP5L, ICAM1, ZSCAN32, MRPS26, PHF13, TRMT2A, DAP, EIF5, CAVIN1, EVC, TMEM198, ZNF525, ESRP2, CD86, DDX19A, CUL7, BHLHA15, CENPL, RGS19, ARAP3, ICAM5, USP22, KRI1, MAPK8IP2, PRRG2, FAM89B, PCSK4, BIRC5, KLHDC8B, IL11, PTGES3L-AARSD1, GMEB2, TRAF1, MRPL10, AMPD2, PLAU, MYO15B, LRRC27, SFXN3, KRT10, SLC39A7, SLA, POLR2D, MYH7B, SPR, TEX30, PRKAB2, CLBA1, RPP25, TRIM67, NUDT13, EME1, ATP1A2, MPDU1, BTN2A2, LHX9, RFC5, DPAGT1, GATM, LRTOMT, THAP3, THEMIS2, STMN3, SNAPC5, SOWAHD, TACO1, PREB, UQCC3, CDK10, TIMM8B, CDH24, PCOLCE, CRB2, CYB561D1, GADD45B, NBPF15, ARFRP1, PRKAB1, FAM120AOS, TEF, PATL2, DPM2, DENND3, PHF23, H3C13, DHRS12, AP1G2, SRRT, AMIGO1, H2BC21, TMEM97, RBSN, TGFB1I1, SSNA1, C3, TNFRSF14, H2BC15, CDK5R1, FIP1L1, N4BP3, POLR1G, PMAIP1, C1orf35, YPEL5, NFE2L1, UBE2G2, MYL6B, GABARAPL1, TMEM175, PSMF1, GGA1, TMEM254, SCNM1, ADAMTSL4, AP4M1, ZC2HC1C, NOP16, MCIDAS, TMEM129, GCAT, LRRC20, HSF4, IPO13, GPRC5C, GBA2, CYP2U1, SCD, CACFD1, TES, CYB561, LSG1, ARMC7, CUZD1, TYSND1, RNASET2, PAQR4, PLD6, TOP3A, MRPS25, AMMECR1L, CLCN2, DUS3L, CFAP410, NLE1, ZDHHC6, FER1L5, NR2C2AP, SULT1A1, TMEM41A, IQCC, ASB6, LZTR1, SH3BGRL3, TMEM38A, NUTM2B, LTO1, AKT1, MTHFSD, TOR4A, AARS2, GPR108, HCN3, ZNF783, NAALADL1, ASGR1, UBE2M, TNPO2, H4C12, KCNQ2, LTF, BCL6B, DTX4, ACAD8, TIPE1, RFFL, RANGRF, NOP2, ZKSCAN1, NDUFAF3, CSNK1D, LPAR2, GMPPB, GIMAP6, HFE, KLHL21, GOLGA8A, CYSRT1, DNAJA3, TOE1, SDHAF1, BCS1L, TSSK6, ZNF16, PARP16, URGCP-MRPS24, PDCD1, GCHFR, CHMP1A, C1orf198, KAT2A, TMBIM1, PKP3, CCDC142, TMEM145, INAFM1, CMTR1, EDF1, OAZ3, CGB2, COG1, DCST2, LPCAT1, IGFBP4, ZNF773, ZNF304, HCFC1R1, CPSF1, GBP4, POLR2E, MST1, IL13, TMPRSS9, FEM1A, BSND, CRCP, H2AC15, MPV17L2, H4C14, MPI, NTMT1, PCLO, P2RX7, EAF1, NEK9, NAA40, HEYL, KLK1, TGOLN2, REXO4, CFAP119, RBMX, BET1L, MTFR1L, MED10, CMTM3, PI4K2A, NAIF1, CDC42BPG, PRNP, CAVIN3, DOK1, H2AC1, PDCD1LG2, EFEMP2, SLC35A2, RNF31, MUL1, WDR46, ALAD, LYSMD4, CACNA1G, CBLN3, GRWD1, PLCG1, RNF114, GFER, DOHH, FAM90A1, ZBTB45, INO80E, EFNA1, METTL25B, RANGAP1, ZNF343, PCSK9, WDR83, H2BC3, SEC24C, MMAB, ACTR8, PACSIN3, WDR81, DCTD, FSTL3, BLTP2, BAHD1, AEN, COX15

Column: 41467_2020_17151_MOESM7_ESM.xlsx-Supplemantary_Table_4_p-UPF1_f-Unnamed_1
Caption: enriched in p-UPF1 binding in latent and lytic cells, respectively (Supplementary Data 3 and **4**)  Supplementary Data 4
Genes (1461): RASSF7, PLEKHJ1, SCRN2, TOR2A, KRT78, SLC25A11, STK16, ALKBH3, MAGEA2, LDAF1, ZNF263, MAMSTR, ATP5PF, NUDT16L1, ECHS1, PPCS, KLHDC8B, HSPA1A, CUTA, F11R, GINS4, KRI1, SDR39U1, LPAR2, VCF2, INHBE, STX16, NCBP2AS2, AIRIM, YPEL5, SOWAHD, TMEM203, BTN3A2, MLST8, PREB, RBM18, PEX11A, IK, TXNIP, ATRAID, RPL14, VAMP3, ZCRB1, HAX1, ARC, TSR1, PDZD11, ANXA9, IER2, ZSCAN32, SLC35B1, NUBP2, FABP6, ECI2, IFTAP, LAMB2, RBM3, IVD, TRIML2, H2AX, RPL35A, ZNF74, CD53, YIPF5, CAMK2N2, ANAPC15, H2AC20, AEN, PCGF1, SELENOW, COPS5, ATP5F1B, SAP18, RHBDD2, NOL7, ZNF155, ZNF182, DDX49, EDF1, CHCHD5, CDC37, SEZ6L2, CSTF2, NDUFA8, CCR7, LTAP1, RPL36, RPL39L, SDR42E1, MEA1, POLL, RNF113A, TCF19, ATP5PD, RAC2, GBP2, H3C7, NDUFB11, MPV17L2, KRT80, MAFB, DUSP28, VPS72, SGSH, H4C12, TP53RK, BCDIN3D, TBC1D3L, NUTM2B, TINF2, UBXN1, DUSP12, CCR2, PSMB8, EIF5AL1, PYCR3, PAF1, OSBP, TOMM34, TSSK6, TOR3A, PARK7, ACY3, TMED1, TMEM198, TMEM106C, EMD, VPS18, SLC67A2, TSR2, CREB3L1, SCD, MRPL28, RUNDC1, BTBD6, CHCHD7, H4C8, RASGEF1A, FGF19, CSAG3, RPL41, GSTM3, POLR2D, CLIC1, CCNB1IP1, SERINC1, GOLGA6L10, FEZ1, H4C14, VPS25, KHK, FBXO9, AKR7A3, MRPL24, SSR2, NDUFB10, TRAFD1, GOLGA6L9, BECN1, PAOX, MR1, THNSL1, MYL6B, H3C2, CRCP, FAM229B, NDST2, RPS27, OPRL1, NKIRAS2, CYP2R1, DBI, CHCHD4, PSME2, UBL7, SSNA1, TMEM86A, GAS7, SLC37A2, EIF2B2, DNAJC22, DHRS1, RBM8A, PPP1R11, RWDD2A, CAMK1G, H2BC13, KRT4, AAAS, STARD10, TMEM98, STN1, SH3BGRL3, LGALS12, H2BC1, MBOAT7, BORCS6, MRPL11, RPL36AL, H2BC5, COA3, TMEM9, JAGN1, AP5S1, CDT1, TFE3, FBXL15, SF3B4, GATA5, GTPBP8, DLL1, ZNF559, NUDT18, FRG2C, H2BC14, DMAC1, SLC24A3, TMEM192, LETMD1, NKAPD1, H4C2, TMEM212, GALNT6, MED22, ENDOG, TOMM40L, KCTD14, CISD3, SNAPC2, CCDC197, OAZ2, FEM1A, CASP7, MRPL46, LY6D, UBE2M, TEF, CCDC159, CHMP4C, MCAT, HSPE1, MAP1LC3B2, HEYL, OXLD1, ARL4A, INSRR, TMEM129, DLX1, HINT3, TCEAL9, PRELID1, ACTR1A, BAD, HACD3, ASB6, PDXK, RPL26L1, DEPP1, VPS26C, POFUT1, SHB, SRPRB, THG1L, NUAK2, COX19, PSME1, UQCC3, ELP5, BCAN, PLAAT2, ZNF2, RAB29, USF1, CIB1, ZNF773, PHF13, FOXA3, COASY, ANKZF1, CKS1B, TSLIG3A, UBB, H2AC21, GCAT, PRXL2B, YIPF2, RNASET2, RRP7A, HNRNPU, IQCC, RPL35, C2orf78, CAMK2G, PSENEN, RNF25, MS4A15, IGLL1, PEX39, EIF6, ZKSCAN4, IFFO1, ANKRD65, H2AC11, CDK16, RITA1, UBXN10, MTFR1L, DOK4, HIRIP3, HBD, NIP7, SFT2D3, LAMTOR5, GAP43, ZNF853, SLC2A6, N4BP3, HS3ST3A1, RPLP2, FTSJ3, CIAO2B, RPL38, ZCCHC18, ODAD3, NLE1, ZSCAN2, S100A11, MUL1, UQCC4, NIT1, H2BC11, FAM120AOS, RND1, ELOVL1, LRRC20, GNG5, CNPPD1, LAPTM5, UFC1, PLP2, ADGRA1, ZNF593, FGFBP3, TOR1B, MED11, H4C5, ABITRAM, CYP19A1, KCNN4, ZNF414, KCTD11, ZFYVE19, ZNF607, QPRT, CCDC68, DAPP1, NAA40, FUT7, ATP5PB, PIERCE2, CACFD1, EFNA1, PYURF, VPS37D, CENPW, VEGFB, GFER, TNFSF10, NOP16, RETREG3, MAB21L4, SLPI, CMTR1, SGTA, ZNF75A, RBIS, CDX1, MAGEC2, C3orf80, HNRNPAB, ATP4A, CWC15, FRAT2, CCNL1, WDR5, C12orf43, IL22RA1, PPP1R15A, PMAIP1, S100A10, CMBL, MYG1, NMRK1, GPR87, CCDC107, ERG28, AMMECR1L, POLR2L, IRF1, STX4, TREML2, SNAPC5, PIGW, TUFM, MKKS, PSMC5, CYB561D2, ZNF3, PRKAG1, RHBDD3, SLC7A6OS, TMEM250, POLR2E, KLLN, GDI1, ATP5IF1, PYCR1, HDAC11, IFI27L2, THOC3, GOLGA6L4, UPF3B, PRDX5, GNS, ATP5F1D, ORM2, MSC, FNTA, NME6, FNTB, POLR3GL, RAB42, C19orf25, ST6GALNAC6, CA11, C8orf33, H3C3, MRPS26, DNAJB12, THYN1, ACTG1, CYB561, PSMG3, MYL12B, SNX33, TRIB3, HRH2, TUBA3C, SURF6, AVPI1, SHARPIN, GJC3, LGALS1, TMEM18, MDH2, CES2, MBLAC1, TRIAP1, MORN4, TRMT6, MRPS34, ERVK3-1, RPS25, NCBP2, BET1L, TIPE1, MMAB, MRPL18, DHCR24, MRPS16, RNASEK, RPUSD3, DPH3, DMAC2, RPL11, PAGE5, RPL27A, TMEM218, TMEM167B, SLU7, ELOB, CISH, PA2G4, NT5C, INAFM2, GSPT2, ENGASE, C11orf86, PEF1, ERAL1, MRPL2, INSM2, PCBD1, CASP4, MRPL51, NDUFS2, MRPS12, ZNF185, FUOM, CSF1, PIH1D1, ZNF740, PIK3IP1, EFHD2, UNG, CDK2, GATAD1, PTH1R, ESS2, GPATCH4, SLAMF7, ERICH2, ATP6V1F, KRT3, XCL1, CPSF7, ORMDL3, RPP25, TRAPPC2L, EIF1, MCM7, CXorf38, OST4, SEMA4G, LIPH, MYO15B, CDKN2AIP, SELPLG, SIRT7, CCDC174, ISG20L2, CYB5R1, SDHAF1, TMPRSS3, MRPL55, RAD23A, SCAMP3, ZNF784, SHCBP1L, CDCA5, CHRNB1, S100A6, TZMP1, HSPB1, ITPRIP, ZCCHC12, ARL16, RNF181, P2RY11, PARP2, CFAP68, MRPL27, PYCARD, HMBS, THPO, TMED9, CTSD, CBLN3, TRIM11, FRG2, CD7, MRFAP1, SH3BP5L, RBM7, ACAN, PLPBP, H4C3, NOTUM, H4C9, RPS11, SLC25A1, BTN2A1, POLDIP3, ATG12, CCDC167, POP7, YDJC, DPM2, CTLA4, CCR1, GPRC5D, KCTD2, NR2C2AP, HTRA2, WDR82, CITED1, COA7, SERF2, MAGEA3, MVK, NDUFAF3, MLC1, C18orf21, TMEM52, CHTOP, H2AC4, ISY1, ARRDC3, ABHD11, PEBP1, ATP5F1E, SENP3, MT2A, MYBPH, TRIM44, COL1A1, BANF1, CINP, NRTN, ALKBH4, CDPF1, CARD14, SPOUT1, FTSJ1, PLAU, TEX19, SNRNP27, GADD45B, RRAD, ATXN7L2, COX7C, NEK9, PYGO2, TSEN34, NOTCH4, ARPC5L, HSD17B10, S100A9, UBXN6, MOCS2, TUFT1, SAP30, NBPF3, HMGB2, VCX3B, UTP3, GMPR2, CD86, CDIP1, CHCHD2, HDAC3, LLPH, H3-3B, RPS27A, NDUFA6, KRTAP5-9, R3HCC1, BTN3A1, GOLGA8S, POLE3, NECAP2, CCDC93, H1-10, FAM161B, MRPS11, POLR1G, DCTD, SEPHS2, ISOC2, ATG101, HCFC1R1, TMEM115, METTL1, SERTAD1, PTPN7, RPL31, TIMM8B, SLC50A1, ALG9, ZNF268, ZNF474, C1orf122, KLF10, SLC66A1, DNAJB2, OASL, OXA1L, SPR, ALKBH2, C1orf74, MANEAL, HEBP1, DOLPP1, GMFG, SF3B5, TMEM79, DDX19A, GGT6, IFITM5, C1orf162, PLD6, NAIF1, MTA2, NFE2L1, C6orf62, LHFPL1, RPS19BP1, GADD45GIP1, ENTR1, FAAP24, CIAPIN1, ADO, KRT35, PODXL, ZNHIT1, CD244, CD2, TPP1, FBXW5, BRAP, COPB2, HINT2, DCAF11, ALAD, CDC34, TSPAN31, GSTK1, KIAA0040, RHOC, SOD1, CSAG1, NAT9, CDIPT, EMP3, TM2D2, BNIP1, HMOX1, NDUFA1, CDK9, TSPAN33, GORASP1, GABARAPL1, FOXN4, TEAD3, PRR3, MED20, GPRC5B, HMGCL, OSGEPL1, CD2BP2, NDUFB4, FAM3A, DRAP1, THAP7, TCEANC2, ADGRG5, EIF1AD, CDK2AP2, GM2A, EAF1, ABT1, SMIM10L1, GTF3C5, NUDT6, TMEM185A, XKR8, CCDC86, SMG7, ARHGDIB, NSFL1C, TMEM254, ZWINT, CHCHD1, TP53I3, CREB3, ENPP5, POFUT2, IFT22, RUFY4, HSH2D, PSMD10, CIDEB, NDUFA2, SIRAL2, TMEM222, SMYD5, DEDD2, NFKBIB, RFXANK, MRPS7, POLR2I, IPO13, ILK, POLR3C, OGFOD2, NAT14, C1orf198, PDCD1, PSMB4, RNF122, UROD, SLC22A5, C9orf78, SRSF2, TIMM10, ZFAND2A, ELMO2, CASP2, KLK2, TSTD2, OARD1, SWI5, NAXD, MCM2, KLHL17, RPL10A, SHFL, LRRC14, PROB1, MSRB1, PINK1, PI4K2A, PINLYP, MAGEB2, FBXO6, TMEM97, HCCS, HYAL3, USP22, SRSF9, RPL28, H3C10, JTB, PSMB9, TOMM22, KLK7, KRT18, SLC38A7, HOXA11, PCTP, BIRC5, CAPNS1, GPAM, YRDC, ZNF71, SFXN3, DHRS13, PPIA, RPL39, TIMM17B, YKT6, IL16, EIF1B, IMP4, RIN3, PKIG, SLC35F2, PEA15, TCEAL4, C8orf58, MOAP1, TAB1, TMEM101, CCL5, MIER2, TMEM184C, H2AC19, HOXB13, DHRS4, MAP1LC3B, EOLA1, SVBP, CDK5, FUZ, LASP1NB, DCXR, PSMD13, LTO1, H2BC21, CASP1, NAP1L3, RPS18, STX10, MRPL40, CDA, S100A4, SAT2, PSMB10, RNF41, ATP5MC1, PPIF, WDFY1, C12orf57, EMC6, RBM38, PRIM1, ZSCAN1, OXSM, PSMD7, RAB8A, MED29, ARPC4, MRPL36, COX5B, FAM168B, TRIM48, TMBIM1, GMPPB, DHCR7, FAU, CAVIN3, PTRHD1, FANCE, RRN3, H4C4, WDR54, VIPR2, ZNF76, PSMD8, GPAT4, SLC1A4, FAM90A26, TNFRSF1B, PAXX, RSAD1, CPTP, NOL6, PRMT2, ALYREF, NTMT1, PLA2G15, H2AC14, MATCAP1, ASB9, TMUB1, PDRG1, H2AB1, TPRG1L, WDR55, HNRNPK, RHOB, C17orf58, PLAAT3, PTCD1, H1-5, REX1BD, RHOV, PRKAB1, GCHFR, TRMT112, ATP5MC3, SRP14, SLC6A7, PAQR4, DCTPP1, GRWD1, COXFA4, F8A1, KCTD18, PRNP, SMPD2, BARHL2, KRT7, MON1B, HOXC4, PHB1, COX16, RGS19, CBX2, VDR, YIPF3, PNPLA4, ERCC2, CLBA1, ALKBH7, CSTB, ATP5ME, ARMCX6, LSM4, ABHD4, TMEM126A, MFNG, JMJD8, GPRC6A, CACYBP, FAM32A, RUBCNL, DAXX, SEC61B, RASSF6, RPS15, UQCR10, COX6B1, EIF4A2, C16orf86, REPIN1, FKBP2, ICMT, ADPRS, LSG1, DDO, BEX5, MESP1, FIP1L1, BAK1, DEXI, HNRNPA1L2, FAM89B, IRF3, MED8, MTG2, RPS23, TSC22D3, NOP10, H2AC1, AURKAIP1, TUBG1, IL13, GIMAP6, CYC1, ROMO1, NPRL2, FICD, GINS3, SLC39A7, ACTR1B, USP21, AAGAB, CEBPA, CPNE6, BST2, RGS16, ERCC5, GOT2, TRIM35, RPL30, CYTH4, SMDT1, CPT2, FAM217B, WDCP, RNASEH2C, SQOR, OGFOD1, EIF5A, PTMA, CSRP1, SHF, RAB36, H2BC12L, PCSK4, UQCRH, IL20RA, MAGED2, RANGRF, CT45A1, PARP3, UBA52, KCNK9, NOAZFP, SCRN3, BRD2, POLR1H, MEAK7, GADD45A, RPA2, SLC25A19, GOLGA8N, CIDEC, SLCO2A1, PPP1R3B, GDE1, PSMB6, CGB2, PLPP6, PRSS16, TRMT10B, FAM90A1, RPL29, AP3M2, SAP30BP, NACA, ULK3, EMC4, SUPT4H1, MRPS2, IDH2, GGCT, H2BC17, GSTO1, PRPS1, SMG5, PARP6, SLC46A1, MAGEA1, CMTM3, RPUSD4, H2BC18, REXO4, ALG3, LAMP3, ZDHHC7, EXOSC8, PSMA7, DOK1, RPL27, GLRX5, HDDC3, RBMX, B3GNT7, PLTP, GPR55, KCTD21, YPEL2, HS1BP3, CNBP, HDAC10, TMSB4X, FAM163A, OCEL1, NSMF, ELF3, COPS6, AK1, ACTR8, CCDC137, GATA2, ADH5, UQCRB, FYRD1, GTF3A, FKBP1C, APOL1, WBP2, S100A14, MRPS18B, SENP8, NGFR, RRAGC, YIF1A, IGFLR1, GPSM3, SMIM30, TTC4, WNT3, LIAS, UBL5, SNRNP25, ZNF526, PBDC1, C19orf53, MICAL2, FRG1, NTMT2, SNAPIN, GGACT, CAPN12, GPATCH3, FADD, MRPL20, MRFAP1L1, MYORG, HES6, KRT10, MID1IP1, P2RY8, RNF114, UPF1, PIGH, EEF2KMT, NUDT22, SPACA9, GAMT, TUBA1A, DCTN5, SLA, RASSF1, SNRPF, RPS16, ZNF317, POP4, INAFM1, SCAMP4, NDUFB2, H2AC15, MED9, PRSS27, HNRNPH2, COPZ1, TOMM7, COMTD1, ENKD1, RGS2, MRPL57, MFF, TMEM140, BHLHA15, ARMCX3, PURG, CXCR5, PFDN5, MRM2, ZNF689, LEMD2, TRIM68, MRPL17, KXD1, SPCS1, SCNM1, BRF2, CDCA8, CHMP6, PRR15, MAGEA2B, ERLIN2, LUC7L2, SLC39A4, GABRD, SLC35C1, UCK1, TRIM47, H2AC12, RXRB, HLA-E, CPLANE2, H2AC13, STOML1, TMSB10, BAG1, PEX12, ARL11, CARHSP1, GRPEL1, ACSM5, TOE1, COX15, SRSF1, ARHGEF25, PFN1, NKX2-3, TIMM13, ANKRA2, DZANK1, H4C11, CARD18, GLUD2, MAP6D1, MED10, TYSND1, TRMT61A, GPX1, PITHD1, RAB37, COMMD9, THAP3, CDKN2C, PPIL1, SBDS, AAR2, NATD1, IL2RG, PNPO, H2AZ1, TNFRSF17, H3C13, HSDL1, TIMCC, FCRL5, PRADC1, DOK2, ACAD8, DENND10, SPIN3, CDC23, EIF5, DPH2, H3C12, AZIN1, H2BC15, PADI1, ZNF408, RPS28, MICOS13, C1orf226, RPS26, ARMC7, XRCC3, TXNDC17, KLK1, H2BC12, LAMTOR2, ATF4, JMJD4, REXO2, TMIE, RIBC1, GSTM4, MUC13, HRAS, GOLGA6L2, KRT79, UFM1, EFNA3, RPS6KA1, CXXC1, HFE, CRB3, CCR5, TMEM268, CDCA3, RHOD, PTHLH, KRT85, THEM6, CAPN6, HMGN2, CIAO1, LAX1, IFT46, UNC119B, HMG20B, H3C8, DGCR6L, AMIGO1, MDH1, RNASEH2A, EEF1A2, IBA57, CCDC24, LYSMD1, ZNF319, RHOBTB2, VIPAS39, PRAF2, DGAT2, RANGAP1, PSMC3IP, DUS3L, TMCC3, ETFB, MAPK7, GAR1, ZFP37, AIFM2, APEX1, CFD, CIMAP3, PPP2R5B, ARFIP2, GPT2, THAP8, H1-4, BUD31, DAZAP2, CDH16, LTF, MRPL52, ROGDI, MRPL10, PRMT5, CHMP2A, MRPL9, H3-3A, RPL19, SLC25A38, TXNL4B, COX17, ORC6, ADORA1, UQCRQ, PCOLCE, SEC24C, E2F2, UBL4A, H4C13, PTPN3, ING4, S1PR1, CHMP1A, HSBP1, CETN2, P3H4, WDR45B, BATF, MRPS10, SNX11, IGLON5, PMVK, DAP, EOLA2, SPSB2, BFAR, BCL7B, TMEM41A, VMA22, SMIM10, USE1, CBR1, F2R, TUBG2, FRS3, ZNF45, RAB5IF, USP40, ALDOA, S1PR4, PQBP1, POLR2C, SF1, MAGEB17, DUSP3, IPCEF1, YPEL4, SESN2, MRPL54, NELFE, CYSRT1, CCNDBP1, NMT1, H2AC8, AQP4, EPB41L3, RNF187, AP3S2, OAS1, KCTD5, RASSF4, DDIT3, BTF3, ARHGEF39, SLC25A35, TIMM22, H3C11, H2AC6, PLAC9, KIAA1191, APOL2, RNF5, TRIM62, BRMS1, EIF4G2, INO80E, UQCRHL, NFKBIE, CDC42SE1, LYL1, URM1, PDHB, RPL37A, H1-3, NCDN, MRTO4, ITPKC, MOSPD3, NHP2, CORO1B, PIK3R1, WFS1, RPL24, SERP1, SLC25A30, THUMPD3, PAQR7, HGH1, TXLNA, MRPL49, NFYA, ADM2, FBXO44, NINJ1, TRAPPC1
